Paper: PMC2889865
Gene lists read by software from the paper's tables and supplementary files (Rummagene). Names were converted to human gene symbols, whatever the organism studied; row order is not kept.

Column: 1471-2172-11-26.nxml--Unnamed_0
Caption: cytokines IL-2, IL-6, TNF and the chemokine CXCL8. The levels of the anti-inflammatory cytokine IL-**1**  Jurkat T-cells were stimulated with 162 nM PMA and 5 × 107 CFU/ml HK E. coli for 24 hIL-2IL-6CXCL8IL-10TNF
Genes (5): TNF, IL2, IL10, CXCL8, IL6
